Paper: PMC11329931
Gene lists read by software from the paper's tables and supplementary files (Rummagene). Names were converted to human gene symbols, whatever the organism studied; row order is not kept.

Column: ijmcm-13-079.nxml-Table_2-Variables
Genes (31): PARP1 ICAM1 TGFB1 EGFR STAT3 MYD88 CDKN2A SERPINE1 IL1A CDK4 CD274 SPP1 MMP9 PROM1 MDM2 ITGB2 CD4 KDR AGT TNFRSF1A IL10 CCL2 FOXO3 CD44 CAV1 CEP55 NOTCH1 FBXO39 CDK1 FN1 IL6
